Gene lists read by software from the paper's tables and supplementary files (Rummagene). Names were converted to human gene symbols, whatever the organism studied; row order is not kept.

Genes (142): MRPL27, TLL2, INHBE, DNAAF6, APBB2, RGL4, FSTL4, IL7R, OLFML1, BMP8A, ADAT1, GIMAP2, TSFM, C2orf66, FAP, ID1, PNP, SAMD11, C3orf85, E2F1, EFEMP1, CFHR1, TMEM119, NDUFB5, HYAL3, TUBGCP5, ADAMTS15, STK32C, CGB2, CA10, PCSK9, CHST4, HSD11B1L, GLRB, UCHL1, KLK4, CD160, DDT, FGF23, WDR3, CSF3, ADAMTSL3, UNC119, NCOR1, ANGPTL5, CLCF1, SREK1, NHLRC3, DNAH10, TREH, EFEMP2, GATD3, SEMA4A, NDP, PRSS58, PCSK4, RNASE2, UGGT1, ERN1, TRIP12, CRELD2, KICS2, CACNA2D1, PRH2, CYP2R1, F11, SYCN, TEX264, CEACAM5, ACHE, MT1E, LRG1, DNMT1, WDR25, PSG3, PCNX4, C20orf204, SPATA20, ST8SIA4, VCAN, HAMP, SLC26A11, AGR2, ANGPTL7, EBI3, CCL25, ADAM7, WNT9B, SERPINA6, COX7A1, SCFD1, IMMP2L, PLA2G15, APMAP, YEATS2, CHRNA5, SCRG1, THBS4, TTBK2, TLCD3B, CYB5D2, SUSD1, BMP4, ADAMTS3, KDM1A, EMILIN3, AOC1, SFTPB, TMED7, BPIFB3, MOXD1, SEC22A, CEACAM7, COMTD1, DEFB1, SPRYD3, IGLL1, TMEM95, LDLRAD4, PARVB, BLTP2, TEAD1, NDST3, ECRG4, SAPCD1, PTCH2, CA11, PARL, NCLN, SLAMF7, P4HB, ESM1, IL12A, NRXN2, SLC2A14, CAPNS1, COL25A1, NCAN, CETP, NPFF, EGFL7, CPA2
Column: KADI_A_2446243_SM0110.xlsx-Sheet1-Genes

Genes (45): TMEM39B, PAXIP1, GATA3, STK40, LCP1, MFSD6L, DDI2, ZNF554, SLC22A17, BTBD3, DNAI4, QSER1, TARS2, ADAMTS15, DNMT1, SERPINA6, NDUFA12, MACROH2A1, PTPRH, FGF12, CACNA1E, OAT, CGB2, CBX8, ANAPC16, MS4A15, LMNTD2, RAB5IF, FERMT2, PGD, FOXS1, PARL, UBE2M, FNTB, SOCS5, PDCL, FBXL14, NDUFAF7, GPR17, NAPEPLD, OR8G1, SVOPL, MKRN2, CHRNA7, TEX10
Column: KADI_A_2446243_SM0109.xlsx-Sheet1-RPL30P8

Paper: PMC12885428
